Paper: PMC12574675
Source: Rummagene, which extracts columns of genes from supplementary tables. Genes are given as human symbols even where the study used another organism, and not in the table's order.

Column: zcaf032.nxml-Table_3-THRESHOLD
Genes (10): AMACR, AMH, GALR3, IL38, KISS1R, MON1B, OR4N4, OR52R1, SLC45A2, XPO6

Column: zcaf032.nxml-Table_3-DGE
Genes (10): ANGPT1, APOBEC3C, CA14, DLX2, GPX2, KCNJ15, PPARGC1A, QPRT, SERPINA5, SNCG
